Source: Rummagene, which extracts columns of genes from supplementary tables. Genes are given as human symbols even where the study used another organism, and not in the table's order.

Genes (5): CCL2 CXCL10 IL6 MX1 TNF
Column: jciinsight-11-200002-s021.xlsx-SuppFig4A-relative_mRNA

Paper: PMC13596719
